Gene lists read by software from the paper's tables and supplementary files (Rummagene). Names were converted to human gene symbols, whatever the organism studied; row order is not kept.

Genes (50): ADAMTS15, ADGRA2, AMER1, APC, BRIP1, CALR, CD19, CD79B, CDK4, CDK5, CHEK1, CREBBP, CRKL, DICER1, EGFR, EPHA2, ERBB3, ERCC4, FANCL, FBXW7, FGF6, FLT1, FOXP1, HRAS, IGF1, IRS2, JAK3, KIT, MPL, MYCL, NFKB1, NOTCH2, NTRK3, PDCD1LG2, PIK3C2G, PMS1, POLD1, PRKN, RAD52, RAD54L, SMARCA4, SMO, SOCS1, SPEN, SUFU, TAF1, TEK, TET1, TNFRSF14, UBR5
Column: 41698_2025_802_MOESM1_ESM.pdf-268-PRKCG

Genes (50): ABL1, ABL2, ADAMTS13, ADAMTS6, AKT2, ARID2, ATR, ATRX, BIRC3, BLM, CARD11, CCND3, CD79B, CDC73, CDK4, CHEK1, CIC, DTX1, EP300, ERBB3, FANCE, FGF3, FGF6, FGFR4, FLT3, FOXL2, H1-2, IGF1, KAT6A, KDR, KEAP1, MED12, MET, MYC, MYCL, NBN, NTRK2, NTRK3, PRKAR1A, PRKCG, RAD51, RAD52, RB1, RECQL4, SOX2, SRC, TENT5C, TSC1, UBR5, XIAP
Column: 41698_2025_802_MOESM1_ESM.pdf-269-GRIN2A

Genes (50): ADAMTS13, ADAMTS15, ADGRA2, AKT2, AMER1, APC, ATR, BLM, CALR, CD19, CDK5, CREBBP, CRKL, DICER1, DTX1, EGFR, EPHA2, ERCC4, FANCE, FANCL, FBXW7, FGFR4, FLT1, FOXP1, GRIN2A, HRAS, IRS2, JAK3, KAT6A, KIT, MET, MPL, NFKB1, NOTCH2, PDCD1LG2, PIK3C2G, PMS1, POLD1, PRKN, RAD51, RAD54L, SMARCA4, SMO, SOCS1, SPEN, SUFU, TAF1, TEK, TET1, TNFRSF14
Column: 41698_2025_802_MOESM1_ESM.pdf-270-BRIP1

Genes (50): ABL1, ADAMTS13, ADAMTS15, AKT2, AMER1, APC, ARID2, ATR, BLM, CALR, CARD11, CD19, CDK5, CIC, CREBBP, DICER1, DTX1, EP300, EPHA2, ERCC4, FANCE, FANCL, FBXW7, FGFR4, FLT1, FOXP1, GRIN2A, H1-2, IRS2, KAT6A, KDR, KEAP1, KIT, MED12, MET, MPL, NFKB1, NOTCH2, NTRK2, PDCD1LG2, PIK3C2G, RAD51, RAD54L, SMO, SOCS1, SPEN, SUFU, TAF1, TEK, TENT5C
Column: 41698_2025_802_MOESM1_ESM.pdf-272-SMARCA4

Genes (50): ABL2, ADAMTS6, ADGRA2, APC, ATRX, BIRC3, BRIP1, CALR, CD19, CD79B, CDC73, CDK4, CHEK1, CRKL, EGFR, ERBB3, FGF3, FGF6, FLT3, FOXL2, FOXP1, HRAS, IGF1, IRS2, JAK3, MYC, MYCL, NBN, NFKB1, NTRK3, PMS1, POLD1, PRKAR1A, PRKCG, PRKN, RAD52, RB1, RECQL4, SMARCA4, SOX2, SPEN, SRC, SUFU, TAF1, TEK, TET1, TNFRSF14, TSC1, UBR5, XIAP
Column: 41698_2025_802_MOESM1_ESM.pdf-273-CCND3

Genes (50): ABL1, ABL2, ADAMTS13, ADAMTS15, ADAMTS6, AKT2, AMER1, ARID2, ATR, BLM, CARD11, CCND3, CDC73, CDK5, CIC, CREBBP, DICER1, DTX1, EP300, EPHA2, ERCC4, FANCE, FANCL, FBXW7, FGF3, FGFR4, FLT1, FOXL2, GRIN2A, H1-2, KAT6A, KDR, KEAP1, KIT, MED12, MET, MPL, MYC, NBN, NTRK2, PDCD1LG2, PIK3C2G, PRKAR1A, RAD51, RAD54L, RB1, SMO, SOCS1, SOX2, TENT5C
Column: 41698_2025_802_MOESM1_ESM.pdf-274-NOTCH2

Genes (50): ADGRA2, APC, ATRX, BIRC3, BRIP1, CALR, CD19, CD79B, CDH1, CDK4, CHEK1, CRKL, CTNNA1, EGFR, ERBB2, ERBB3, FGF6, FGFR2, FLT3, FOXP1, HRAS, IGF1, IRS2, JAK3, LIG3, MYCL, NFKB1, NOTCH2, NTRK1, NTRK3, PIK3C2G, PIK3CG, PMS1, POLD1, PRKCG, PRKN, RAD52, SDHA, SMARCA4, SPEN, SRC, STK11, SUFU, TAF1, TEK, TET1, TNFRSF14, TSC1, UBR5, XIAP
Column: 41698_2025_802_MOESM1_ESM.pdf-275-RECQL4

Genes (50): ADGRA2, AMER1, APC, ATRX, BIRC3, BRIP1, CALR, CD19, CD79B, CDH1, CDK4, CHEK1, CRKL, CTNNA1, EGFR, ERBB2, ERBB3, FGF6, FGFR2, FLT3, FOXP1, HRAS, IGF1, IRS2, JAK3, LIG3, MYCL, NFKB1, NOTCH2, NTRK1, NTRK3, PIK3C2G, PIK3CG, PMS1, POLD1, PRDM1, PRKCG, PRKN, RAD52, SDHA, SMARCA4, SPEN, STK11, SUFU, TAF1, TEK, TET1, TNFRSF14, UBR5, XIAP
Column: 41698_2025_802_MOESM1_ESM.pdf-277-TSC1

Genes (50): ADGRA2, AMER1, APC, ATRX, BIRC3, BRIP1, CALR, CD19, CD79B, CDH1, CDK4, CHEK1, CRKL, CTNNA1, EGFR, ERBB2, ERBB3, FGF6, FGFR2, FLT3, FOXP1, HRAS, IGF1, IRS2, JAK3, LIG3, MYCL, NFKB1, NOTCH2, NTRK1, NTRK3, PDCD1LG2, PIK3C2G, PIK3CG, PMS1, POLD1, PRDM1, PRKCG, PRKN, RAD52, SDHA, SMARCA4, SPEN, STK11, SUFU, TAF1, TEK, TET1, TNFRSF14, UBR5
Column: 41698_2025_802_MOESM1_ESM.pdf-279-XIAP

Genes (50): ABL1, ABL2, ADAMTS13, ADAMTS15, ADAMTS6, AKT2, ARID2, ATR, BLM, CARD11, CCND3, CDC73, CDK5, CIC, CREBBP, DICER1, DTX1, EP300, EPHA2, ERCC4, FANCE, FANCL, FBXW7, FGF3, FGFR4, FLT1, FOXL2, GRIN2A, H1-2, KAT6A, KDR, KEAP1, KIT, MED12, MET, MPL, MYC, NBN, NTRK2, PRKAR1A, RAD51, RAD54L, RB1, RECQL4, SOCS1, SOX2, SRC, TENT5C, TSC1, XIAP
Column: 41698_2025_802_MOESM1_ESM.pdf-280-SMO

Genes (50): ADGRA2, AMER1, APC, BIRC3, BRIP1, CALR, CD19, CD79B, CDH1, CDK4, CHEK1, CRKL, CTNNA1, EGFR, ERBB2, ERBB3, FGF6, FGFR2, FLT3, FOXP1, HRAS, IGF1, IRS2, JAK3, LIG3, MYCL, NFKB1, NOTCH2, NTRK1, NTRK3, PDCD1LG2, PIK3C2G, PIK3CG, PMS1, POLD1, PRDM1, PRKCG, PRKN, RAD52, SDHA, SMARCA4, SMO, SPEN, STK11, SUFU, TAF1, TEK, TET1, TNFRSF14, UBR5
Column: 41698_2025_802_MOESM1_ESM.pdf-281-ATRX

Genes (50): ADGRA2, AMER1, APC, BRIP1, CALR, CD19, CD79B, CDH1, CDK4, CHEK1, CRKL, CTNNA1, EGFR, ERBB2, ERBB3, FGF6, FGFR2, FLT3, FOXP1, HRAS, IGF1, IRS2, JAK3, LIG3, MYCL, NFKB1, NOTCH2, NTRK1, NTRK3, PDCD1LG2, PIK3C2G, PIK3CG, PMS1, POLD1, PRDM1, PRKCG, PRKN, RAD52, SDHA, SMARCA4, SMO, SOCS1, SPEN, STK11, SUFU, TAF1, TEK, TET1, TNFRSF14, UBR5
Column: 41698_2025_802_MOESM1_ESM.pdf-283-BIRC3

Genes (50): ADGRA2, AMER1, APC, BRIP1, CALR, CD19, CD79B, CDH1, CDK4, CHEK1, CREBBP, CRKL, CTNNA1, EGFR, ERBB2, ERBB3, FGF6, FGFR2, FOXP1, HRAS, IGF1, IRS2, JAK3, LIG3, MYCL, NFKB1, NOTCH2, NTRK1, NTRK3, PDCD1LG2, PIK3C2G, PIK3CG, PMS1, POLD1, PRDM1, PRKCG, PRKN, RAD52, SDHA, SMARCA4, SMO, SOCS1, SPEN, STK11, SUFU, TAF1, TEK, TET1, TNFRSF14, UBR5
Column: 41698_2025_802_MOESM1_ESM.pdf-285-FLT3

Genes (45): ADGRA2, APC, BRIP1, CALR, CD19, CD79B, CDH1, CDK4, CHEK1, CRKL, CTNNA1, EGFR, ERBB2, ERBB3, FGF6, FGFR2, FOXP1, HRAS, IGF1, IRS2, JAK3, LIG3, LRP1B, MYCL, NFKB1, NOTCH2, NTRK1, NTRK3, PIK3C2G, PIK3CG, PMS1, POLD1, PRDM1, PRKN, RAD52, SDHA, SMARCA4, SPEN, STK11, SUFU, TAF1, TEK, TET1, TNFRSF14, UBR5
Column: 41698_2025_802_MOESM1_ESM.pdf-287-PRKCG

Genes (7): ARID1A, CHEK2, NEFH, PTPRT, SMARCB1, STAG2, TSC2
Column: 41698_2025_802_MOESM1_ESM.pdf-287-SMARCB1

Genes (9): CYP2B6, FANCD2, IL7R, LRP1B, MLH1, NEFH, PTPRT, STAG2, TSC2
Column: 41698_2025_802_MOESM1_ESM.pdf-288-MLH1

Genes (23): ADAMTS9, ADAMTSL1, AKT1, BCL6, BCL9, DPYD, EPCAM, FANCD2, HGF, IKBKB, NEFH, NF2, NOTCH3, NOTCH4, PDGFRB, PIK3R2, PTPRT, RAD51D, ROS1, RPTOR, STAG2, TSC2, ZNF217
Column: 41698_2025_802_MOESM1_ESM.pdf-288-KMT2A

Genes (13): ADAMTSL1, ARID1A, CHEK2, CYP2B6, DPYD, FANCD2, IL7R, MITF, NEFH, PTPRT, STAG2, TSC2, TSHR
Column: 41698_2025_802_MOESM1_ESM.pdf-289-TSC2

Genes (6): ARID1A, CHEK2, KMT2A, MITF, SETD2, TSHR
Column: 41698_2025_802_MOESM1_ESM.pdf-289-DPYD

Genes (17): ADAMTSL1, ARID1A, CHEK2, CYP2B6, DPYD, FANCD2, IL7R, KMT2A, MITF, NEFH, NOTCH4, PRKCQ, PTPRT, SETD2, STAG2, TSC2, TSHR
Column: 41698_2025_802_MOESM1_ESM.pdf-290-TSHR

Genes (5): IKBKB, KMT2A, MSH2, NOTCH4, PRKCQ
Column: 41698_2025_802_MOESM1_ESM.pdf-290-KMT2A

Genes (20): ADAMTSL1, ARID1A, CHEK2, CYP2B6, DPYD, FANCD2, IKBKB, IL7R, KMT2A, MITF, MSH2, NEFH, NOTCH4, PRKCQ, PTPRT, SETD2, STAG2, TSC2, TSHR, ZNF217
Column: 41698_2025_802_MOESM1_ESM.pdf-291-MITF

Genes (21): ADAMTSL1, ARID1A, CHEK2, CYP2B6, DPYD, FANCD2, IKBKB, IL7R, KMT2A, MITF, MSH2, NEFH, NOTCH4, PRKCQ, PTPRT, RAD51D, SETD2, STAG2, TSC2, TSHR, ZNF217
Column: 41698_2025_802_MOESM1_ESM.pdf-292-STAG2

Genes (23): ADAMTSL1, ARID1A, CHEK2, CYP2B6, DPYD, FANCD2, IKBKB, IL7R, KMT2A, MITF, MSH2, NEFH, NOTCH4, PIK3R2, PRKCQ, PTPRT, RAD51D, ROS1, SETD2, STAG2, TSC2, TSHR, ZNF217
Column: 41698_2025_802_MOESM1_ESM.pdf-293-IKBKB

Genes (27): ADAMTSL1, AKT1, ARID1A, BCL9, CHEK2, CYP2B6, DPYD, EPCAM, FANCD2, IKBKB, IL7R, KMT2A, MITF, MSH2, NEFH, NF2, NOTCH4, PIK3R2, PRKCQ, PTPRT, RAD51D, ROS1, SETD2, STAG2, TSC2, TSHR, ZNF217
Column: 41698_2025_802_MOESM1_ESM.pdf-294-STAG2

Genes (30): ADAMTS9, ADAMTSL1, AKT1, ARID1A, BCL9, CHEK2, CYP2B6, DPYD, EPCAM, FANCD2, IKBKB, IL7R, KMT2A, MITF, MSH2, NEFH, NF2, NOTCH3, NOTCH4, PDGFRB, PIK3R2, PRKCQ, PTPRT, RAD51D, ROS1, RPTOR, SETD2, TSC2, TSHR, ZNF217
Column: 41698_2025_802_MOESM1_ESM.pdf-296-CHEK2

Genes (31): ADAMTS9, ADAMTSL1, AKT1, ARID1A, BCL9, CHEK2, CYP2B6, DPYD, EPCAM, HGF, IKBKB, IL7R, KMT2A, MITF, MSH2, NEFH, NF2, NOTCH3, NOTCH4, PDGFRB, PIK3R2, PRKCQ, PTPRT, RAD51D, ROS1, RPTOR, SETD2, STAG2, TSC2, TSHR, ZNF217
Column: 41698_2025_802_MOESM1_ESM.pdf-297-CHEK2

Genes (32): ADAMTS9, ADAMTSL1, AKT1, ARID1A, BCL9, CHEK2, CYP2B6, DPYD, EPCAM, FANCD2, HGF, IKBKB, IL7R, KMT2A, MITF, MSH2, NEFH, NF2, NOTCH3, NOTCH4, PDGFRB, PIK3R2, PRKCQ, PTPRT, RAD51D, ROS1, RPTOR, SETD2, STAG2, TSC2, TSHR, ZNF217
Column: 41698_2025_802_MOESM1_ESM.pdf-298-TSC2

Genes (18): ADAMTS9, CDKN1A, CSF1R, CYP2B6, DNMT3A, ERCC5, FGFR3, HGF, IL7R, KRAS, NFE2L2, NOTCH1, NRAS, PIK3C2B, POLE, PTEN, TET2, USH2A
Column: 41698_2025_802_MOESM1_ESM.pdf-299-RPTOR

Genes (18): ADAMTSL1, ARID1A, BCL6, CHEK2, DPYD, FANCD2, FGFR3, MITF, MSH6, MUC6, NEFH, PIK3CA, PTEN, PTPRT, STAG2, TSC2, TSHR, USH2A
Column: 41698_2025_802_MOESM1_ESM.pdf-299-BCL6

Genes (20): ADAMTSL1, ARID1A, CHEK2, CYP2B6, DPYD, FANCD2, FGFR3, IL7R, KMT2C, MITF, NEFH, NFE2L2, NOTCH1, NRAS, PTEN, PTPRT, RXRA, STAG2, TSC2, TSHR
Column: 41698_2025_802_MOESM1_ESM.pdf-300-CYP2B6

Genes (8): IKBKB, KMT2A, KMT2C, NF1, NOTCH4, PRKCQ, RXRA, SETD2
Column: 41698_2025_802_MOESM1_ESM.pdf-300-KMT2C

Genes (24): ARID1A, CHEK2, CYP2B6, DPYD, FANCD2, FGFR3, IKBKB, IL7R, KMT2A, KMT2C, MITF, NEFH, NF1, NFE2L2, NOTCH1, NOTCH4, NRAS, PRKCQ, PTEN, PTPRT, RXRA, SETD2, STAG2, TSHR
Column: 41698_2025_802_MOESM1_ESM.pdf-301-CHEK2

Genes (7): AKT1, ARID1B, ATM, MSH2, NF1, RAD51D, ZNF217
Column: 41698_2025_802_MOESM1_ESM.pdf-301-NF1

Genes (29): ADAMTSL1, ARID1A, ATM, CHEK2, CYP2B6, DPYD, FGFR3, IKBKB, IL7R, KMT2A, KMT2C, MITF, MSH2, NEFH, NF1, NFE2L2, NOTCH1, NOTCH4, NRAS, PRKCQ, PTEN, PTPRT, RAD51D, RXRA, SETD2, STAG2, TSC2, TSHR, ZNF217
Column: 41698_2025_802_MOESM1_ESM.pdf-302-TSC2

Genes (5): ARID1B, FAT1, NF2, PIK3R2, ROS1
Column: 41698_2025_802_MOESM1_ESM.pdf-302-ARID1B

Genes (11): ARID1B, ATM, FAT1, FGFR3, KMT2C, NF1, NFE2L2, NOTCH1, NRAS, PTEN, RXRA
Column: 41698_2025_802_MOESM1_ESM.pdf-303-KMT2C; 41698_2025_802_MOESM1_ESM.pdf-315-NFE2L2; 41698_2025_802_MOESM1_ESM.pdf-316-ATM; 41698_2025_802_MOESM1_ESM.pdf-319-NRAS; 41698_2025_802_MOESM1_ESM.pdf-320-ARID1B; and 4 more

Genes (8): ADAMTS9, BCL9, EPCAM, ERCC5, NOTCH3, PDGFRB, ROS1, RPTOR
Column: 41698_2025_802_MOESM1_ESM.pdf-303-ROS1

Genes (21): ADAMTS18, ARID1B, ATM, BRCA2, BRD4, CCNB3, FANCA, FAT1, FGFR3, GNAS, IRS1, KMT2C, KMT2D, NF1, NFE2L2, NOTCH1, NRAS, PRKDC, PTEN, RXRA, SYNE1
Column: 41698_2025_802_MOESM1_ESM.pdf-304-NOTCH1

Genes (14): ADAMTS18, ALK, BCL6, BRD4, CDKN1A, CSF1R, ERCC5, GNAS, HGF, IGF1R, KMT2D, PIK3C2B, PIK3CA, SYNE1
Column: 41698_2025_802_MOESM1_ESM.pdf-304-ERCC5

Genes (27): ADAMTS15, ADAMTS18, AMER1, BRD4, CDK5, CREBBP, DICER1, EPHA2, EPHB1, ERCC4, FANCL, FBXW7, FLT1, GNAS, GRIN2A, IRS1, KAT6A, KIT, KMT2D, LRP1B, MLH1, MPL, PDCD1LG2, RAD51, RAD54L, SMO, SOCS1
Column: 41698_2025_802_MOESM1_ESM.pdf-305-IRS1

Genes (23): ADAMTS13, AKT2, ATR, BLM, CREBBP, DICER1, DTX1, EP300, EPHA2, EPHB1, ERCC4, FANCE, FANCL, FBXW7, FGFR4, FLT1, KEAP1, KIT, MET, MLH1, MPL, PTPRD, RAD54L
Column: 41698_2025_802_MOESM1_ESM.pdf-305-EPHB1

Genes (28): ABL1, ABL2, ADAMTS6, ARID2, ATRX, BIRC3, CARD11, CCND3, CDC73, CIC, FGF3, FLT3, FOXL2, H1-2, KDR, MED12, MYC, NBN, NTRK2, PRKAR1A, PRKCG, RB1, RECQL4, SOX2, SRC, TENT5C, TSC1, XIAP
Column: 41698_2025_802_MOESM1_ESM.pdf-306-KEAP1

Genes (31): ADGRA2, APC, BRIP1, CALR, CD79B, CDH1, CDK4, CRKL, CTNNA1, EGFR, ERBB2, ERBB3, FGFR2, FOXP1, HRAS, JAK3, MYCL, NFKB1, NOTCH2, NTRK3, PIK3C2G, PMS1, POLD1, PRKN, RAD52, SMARCA4, SPEN, TAF1, TET1, TNFRSF14, UBR5
Column: 41698_2025_802_MOESM1_ESM.pdf-307-RAD52

Genes (9): AMER1, LRP1B, MLH1, NFE2L2, NOTCH1, NRAS, PDCD1LG2, SMO, SOCS1
Column: 41698_2025_802_MOESM1_ESM.pdf-308-LRP1B

Genes (21): CDK8, CREBBP, DICER1, EPHA2, ERCC4, FANCL, FBXW7, FGFR3, FLT1, KIT, LIG3, NSD1, NTRK1, PIK3CG, PIK3R3, PRDM1, RBM10, RNF43, SDHA, SMARCB1, STK11
Column: 41698_2025_802_MOESM1_ESM.pdf-308-LIG3

Genes (11): AMER1, CREBBP, DICER1, FGFR3, NFE2L2, NOTCH1, NRAS, PDCD1LG2, PTEN, SMO, SOCS1
Column: 41698_2025_802_MOESM1_ESM.pdf-309-NRAS

Genes (12): ADAMTS15, AKT2, CDK5, FANCE, FGFR4, GRIN2A, KAT6A, KMT2C, MPL, PTEN, RAD51, RAD54L
Column: 41698_2025_802_MOESM1_ESM.pdf-309-KIT

Genes (28): ADAMTS15, AKT2, AMER1, BRCA2, CDK5, CREBBP, DICER1, EPHA2, ERCC4, FANCL, FBXW7, FGFR4, FLT1, GRIN2A, KAT6A, KIT, KMT2C, MPL, NFE2L2, NOTCH1, NRAS, PDCD1LG2, PTEN, RAD51, RAD54L, RXRA, SMO, SOCS1
Column: 41698_2025_802_MOESM1_ESM.pdf-310-EPHA2

Genes (6): ATR, BLM, KMT2C, MET, RXRA, USH2A
Column: 41698_2025_802_MOESM1_ESM.pdf-310-KMT2C

Genes (29): ADAMTS15, AKT2, AMER1, ATR, CDK5, CREBBP, DICER1, EPHA2, ERCC4, FANCE, FANCL, FBXW7, FGFR3, FGFR4, FLT1, GRIN2A, KAT6A, KIT, KMT2C, MPL, NFE2L2, NRAS, PDCD1LG2, PTEN, RAD51, RAD54L, RXRA, SMO, SOCS1
Column: 41698_2025_802_MOESM1_ESM.pdf-311-NRAS

Genes (6): ADAMTS13, DTX1, EP300, KEAP1, MET, NF1
Column: 41698_2025_802_MOESM1_ESM.pdf-311-MET

Genes (37): ADAMTS13, ADAMTS15, AKT2, AMER1, ATR, BLM, CDK5, CREBBP, DICER1, DTX1, EP300, EPHA2, ERCC4, FANCE, FANCL, FBXW7, FGFR3, FGFR4, FLT1, GRIN2A, KAT6A, KEAP1, KIT, KMT2C, MET, MPL, NF1, NFE2L2, NOTCH1, NRAS, PDCD1LG2, PTEN, RAD51, RAD54L, RXRA, SMO, SOCS1
Column: 41698_2025_802_MOESM1_ESM.pdf-312-BLM

Genes (5): ABL1, ARID2, ATM, KDR, NF1
Column: 41698_2025_802_MOESM1_ESM.pdf-312-NF1

Genes (36): ADAMTS13, ADAMTS15, AKT2, AMER1, ATM, ATR, BLM, CDK5, CREBBP, DICER1, DTX1, EP300, EPHA2, ERCC4, FANCE, FANCL, FBXW7, FGFR3, FGFR4, FLT1, GRIN2A, KAT6A, KEAP1, KIT, KMT2C, MET, MPL, NFE2L2, NOTCH1, PDCD1LG2, PTEN, RAD51, RAD54L, RXRA, SMO, SOCS1
Column: 41698_2025_802_MOESM1_ESM.pdf-313-ATM

Genes (45): ABL1, ADAMTS13, ADAMTS15, AKT2, AMER1, ARID2, ATM, ATR, BLM, CARD11, CDK5, CIC, CREBBP, DICER1, DTX1, EP300, EPHA2, ERCC4, FANCE, FANCL, FBXW7, FGFR3, FGFR4, FLT1, GRIN2A, H1-2, KAT6A, KDR, KEAP1, KIT, KMT2C, MET, MPL, NF1, NFE2L2, NOTCH1, NRAS, PDCD1LG2, PTEN, RAD51, RAD54L, RXRA, SMO, SOCS1, USH2A
Column: 41698_2025_802_MOESM1_ESM.pdf-314-ARID2

Genes (6): CCND3, FGF3, MED12, NTRK2, PRKAR1A, RB1
Column: 41698_2025_802_MOESM1_ESM.pdf-315-MED12

Genes (7): ABL2, ADAMTS6, CDC73, FOXL2, NBN, RB1, SOX2
Column: 41698_2025_802_MOESM1_ESM.pdf-316-RB1

Genes (9): ARID1B, FAT1, FGFR3, KMT2C, NF1, NFE2L2, NRAS, PTEN, RXRA
Column: 41698_2025_802_MOESM1_ESM.pdf-317-PTEN

Genes (6): ADAMTS6, MYC, RECQL4, SRC, TSC1, XIAP
Column: 41698_2025_802_MOESM1_ESM.pdf-317-ADAMTS6

Genes (10): ARID1B, FAT1, FGFR3, KMT2C, NF1, NFE2L2, NOTCH1, NRAS, PTEN, RXRA
Column: 41698_2025_802_MOESM1_ESM.pdf-318-NFE2L2

Genes (7): ATRX, BIRC3, CD79B, CDK4, FLT3, PRKCG, RAD52
Column: 41698_2025_802_MOESM1_ESM.pdf-318-ATRX

Genes (6): CDK4, CHEK1, ERBB3, MYCL, NTRK3, UBR5
Column: 41698_2025_802_MOESM1_ESM.pdf-319-CDK4

Genes (6): BRIP1, EGFR, FGF6, HRAS, IGF1, PMS1
Column: 41698_2025_802_MOESM1_ESM.pdf-320-CHEK1

Genes (6): ADGRA2, CRKL, JAK3, PMS1, POLD1, PRKN
Column: 41698_2025_802_MOESM1_ESM.pdf-321-PMS1

Genes (7): CALR, PRKN, SMARCA4, SPEN, TAF1, TET1, TNFRSF14
Column: 41698_2025_802_MOESM1_ESM.pdf-322-PRKN

Genes (7): APC, CD19, FOXP1, IRS2, SUFU, TAF1, TEK
Column: 41698_2025_802_MOESM1_ESM.pdf-323-TAF1

Genes (10): ATM, FAT1, FGFR3, KMT2C, NF1, NFE2L2, NOTCH1, NRAS, PTEN, RXRA
Column: 41698_2025_802_MOESM1_ESM.pdf-324-NRAS

Genes (7): CDH1, CTNNA1, ERBB2, FOXP1, NFKB1, NOTCH2, PIK3C2G
Column: 41698_2025_802_MOESM1_ESM.pdf-324-FOXP1

Genes (9): ATM, FAT1, KMT2C, NF1, NFE2L2, NOTCH1, NRAS, PTEN, RXRA
Column: 41698_2025_802_MOESM1_ESM.pdf-325-PTEN

Genes (6): ERBB2, FGFR2, LIG3, NTRK1, PIK3CG, SDHA
Column: 41698_2025_802_MOESM1_ESM.pdf-325-ERBB2

Genes (8): CDK8, NSD1, PIK3R3, PRDM1, RBM10, RNF43, SMARCB1, STK11
Column: 41698_2025_802_MOESM1_ESM.pdf-326-STK11

Genes (37): ADAMTS15, AKT2, AMER1, ATM, ATR, BLM, CCNB3, CDK5, CREBBP, CYP2B6, DICER1, EPHA2, ERCC4, FANCD2, FANCE, FANCL, FBXW7, FGFR4, FLT1, GRIN2A, IL7R, KAT6A, KIT, MET, MPL, MUC4, NEFH, NF1, PDCD1LG2, POLE, PRKDC, PTPRT, RAD51, RAD54L, SMO, SOCS1, STAG2
Column: 41698_2025_802_MOESM1_ESM.pdf-327-KMT2C

Genes (12): ADAMTSL1, BRAF, CCNB3, DNMT3A, DPYD, FANCD2, MUC4, NEFH, POLE, SMARCB1, STAG2, TSC2
Column: 41698_2025_802_MOESM1_ESM.pdf-327-SMARCB1

Genes (16): ADAMTSL1, CCNB3, CYP2B6, DNMT3A, FANCA, FANCD2, IL7R, MTOR, MUC4, NEFH, POLE, PRKDC, PTPRT, STAG2, TSC2, TSHR
Column: 41698_2025_802_MOESM1_ESM.pdf-328-CYP2B6

Genes (9): ARID1A, CHEK2, CSF1R, FANCA, KRAS, MITF, MTOR, TET2, TSHR
Column: 41698_2025_802_MOESM1_ESM.pdf-328-FANCA

Genes (23): ADAMTSL1, ARID1A, CCNB3, CHEK2, CSF1R, CYP2B6, DNMT3A, DPYD, FANCA, FANCD2, KRAS, MITF, MTOR, MUC4, NEFH, POLE, PRKDC, PTPRT, SETD2, STAG2, TET2, TSC2, TSHR
Column: 41698_2025_802_MOESM1_ESM.pdf-329-DPYD

Genes (6): BRCA1, JAK2, KMT2A, KRAS, NOTCH4, SETD2
Column: 41698_2025_802_MOESM1_ESM.pdf-329-KRAS

Genes (27): ADAMTSL1, BRCA1, CCNB3, CHEK2, CSF1R, CYP2B6, DNMT3A, DPYD, FANCA, FANCD2, IL7R, JAK2, KMT2A, KRAS, MITF, MTOR, MUC4, NOTCH4, PIK3CA, POLE, PRKCQ, PRKDC, PTPRT, SETD2, TET2, TSC2, TSHR
Column: 41698_2025_802_MOESM1_ESM.pdf-330-TET2

Genes (6): IKBKB, MSH2, NOTCH4, PIK3CA, PRKCQ, ZNF217
Column: 41698_2025_802_MOESM1_ESM.pdf-330-NOTCH4

Genes (30): ADAMTSL1, ARID1A, BRCA1, CCNB3, CHEK2, CSF1R, CYP2B6, DPYD, FANCA, IKBKB, IL7R, JAK2, KMT2A, KRAS, MITF, MSH2, MTOR, MUC4, MUC6, NEFH, NOTCH4, PIK3CA, POLE, PRKDC, PTPRT, STAG2, TET2, TSC2, TSHR, ZNF217
Column: 41698_2025_802_MOESM1_ESM.pdf-331-BRCA1

Genes (5): AKT1, MUC6, NF2, RAD51D, ZNF217
Column: 41698_2025_802_MOESM1_ESM.pdf-331-ZNF217

Genes (6): BCL9, EPCAM, NF2, NOTCH3, PIK3R2, ROS1
Column: 41698_2025_802_MOESM1_ESM.pdf-332-NF2

Genes (5): ADAMTS9, ERCC5, NOTCH3, PDGFRB, RPTOR
Column: 41698_2025_802_MOESM1_ESM.pdf-333-NOTCH3

Genes (41): ADAMTS9, ADAMTSL1, AKT1, ARID1A, BCL9, BRCA1, CCNB3, CHEK2, CSF1R, CYP2B6, DNMT3A, DPYD, EPCAM, FANCA, FANCD2, IKBKB, IL7R, JAK2, KMT2A, KRAS, MITF, MSH2, MTOR, MUC4, MUC6, NEFH, NF2, NOTCH3, NOTCH4, PDGFRB, PIK3R2, POLE, PRKCQ, PRKDC, PTPRT, ROS1, RPTOR, SETD2, TET2, TSC2, TSHR
Column: 41698_2025_802_MOESM1_ESM.pdf-334-MTOR

Genes (38): AKT1, ARID1A, BCL9, BRCA1, CCNB3, CHEK2, CSF1R, DNMT3A, EPCAM, ERCC5, FANCA, HGF, IGF1R, IKBKB, JAK2, KMT2A, KRAS, MITF, MSH2, MSH6, MTOR, MUC4, NF2, NOTCH3, NOTCH4, PDGFRB, PIK3CA, PIK3R2, POLE, PRKCQ, PRKDC, RAD51D, RPTOR, SETD2, TET2, TSC2, TSHR, ZNF217
Column: 41698_2025_802_MOESM1_ESM.pdf-335-STAG2

Genes (27): AMER1, BRCA1, CCNB3, CSF1R, CYP2B6, DNMT3A, DPYD, IGF1R, IL7R, JAK2, KMT2A, KRAS, MITF, MSH6, MUC16, MUC4, MUC6, PDCD1LG2, POLE, PRKDC, PTPRT, SMO, SOCS1, STAG2, SYNE1, TET2, TSHR
Column: 41698_2025_802_MOESM1_ESM.pdf-336-PIK3CA

Genes (28): ADAMTS15, AKT2, ARID2, ATR, BCL6, BLM, BRAF, CCND3, CDC73, CDK5, FGF3, FGFR4, FOXL2, GRIN2A, KAT6A, KDR, MED12, MET, MUC16, NBN, NTRK2, PIK3C2B, PRKAR1A, RAD51, RB1, SOX2, TENT5C, USH2A
Column: 41698_2025_802_MOESM1_ESM.pdf-336-PIK3C2B

Genes (17): AMER1, CREBBP, DICER1, EPHA2, ERCC4, FANCL, FBXW7, FLT1, KIT, MPL, MUC16, PDCD1LG2, RAD54L, SMO, SOCS1, SYNE1, TP53
Column: 41698_2025_802_MOESM1_ESM.pdf-337-MUC16

Genes (37): ADGRA2, AKT2, APC, ATM, BIRC3, CALR, CD19, CHEK1, CRKL, FGF6, FGFR4, FLT3, FOXP1, IGF1, IRS2, JAK3, KMT2A, MSH2, NEFH, NFKB1, NOTCH2, PIK3C2G, PRKCG, PRKCQ, PRKN, PTPRT, RAD52, RXRA, SETD2, SPEN, STAG2, SUFU, SYNE1, TAF1, TEK, TET1, TNFRSF14
Column: 41698_2025_802_MOESM1_ESM.pdf-337-ATRX

Genes (50): ABL2, ADAMTS6, ADAMTS9, AKT1, APC, ARID1B, ATRX, BCL6, BCL9, BIRC3, BRIP1, CCND3, CD79B, CDC73, CDH1, CDK4, CTNNA1, EGFR, EPCAM, ERBB3, ERCC5, FGF3, FLT3, FOXL2, FOXP1, HGF, HRAS, MYC, MYCL, NBN, NF2, NFKB1, NOTCH2, NTRK3, PDGFRB, PIK3C2G, PIK3R2, PMS1, POLD1, PRKAR1A, PRKCG, RAD52, RB1, RECQL4, RPTOR, SOX2, SRC, TSC1, UBR5, XIAP
Column: 41698_2025_802_MOESM1_ESM.pdf-338-ZNF217

Genes (14): CCNB3, DNMT3A, FANCA, FGFR3, MTOR, MUC4, NFE2L2, NOTCH1, NRAS, POLE, PRKDC, PTEN, SYNE1, TP53
Column: 41698_2025_802_MOESM1_ESM.pdf-339-SYNE1

Genes (26): CCNB3, CDK8, CSF1R, DNMT3A, FANCA, FGFR2, FGFR3, KMT2C, KRAS, LIG3, MTOR, MUC4, NSD1, NTRK1, PIK3CG, PIK3R3, POLE, PRDM1, PTEN, RBM10, RNF43, RXRA, SDHA, SMARCB1, STK11, TET2
Column: 41698_2025_802_MOESM1_ESM.pdf-339-ERBB2

Genes (20): ATM, BRCA1, CCNB3, CSF1R, DNMT3A, FANCA, FGFR3, JAK2, KMT2C, KRAS, MTOR, MUC4, NFE2L2, NOTCH1, NRAS, POLE, PRKDC, PTEN, RXRA, TET2
Column: 41698_2025_802_MOESM1_ESM.pdf-340-CSF1R

Genes (8): ARID1B, ATM, BRCA1, JAK2, MUC6, NF1, PIK3CA, RXRA
Column: 41698_2025_802_MOESM1_ESM.pdf-340-KMT2C

Genes (26): ADAMTS18, ALK, BRCA1, BRCA2, CCNB3, CYP2B6, DNMT3A, FANCA, FANCD2, FGFR3, GNAS, IL7R, IRS1, JAK2, KMT2C, KMT2D, KRAS, MTOR, NEFH, NF1, NFE2L2, NOTCH1, PIK3CA, STAG2, TET2, TSC2
Column: 41698_2025_802_MOESM1_ESM.pdf-341-CSF1R

Genes (19): ADAMTS18, ADAMTSL1, ARID1A, ARID1B, BRAF, BRCA2, DPYD, FANCD2, FAT1, GNAS, IGF1R, KMT2D, MITF, MSH6, NEFH, PTPRT, STAG2, TSC2, TSHR
Column: 41698_2025_802_MOESM1_ESM.pdf-341-ARID1B

Genes (23): ADAMTS18, ADAMTSL1, ARID1A, BRCA2, BRD4, CHEK2, CYP2B6, DPYD, FANCD2, GNAS, IL7R, IRS1, KMT2A, KMT2D, MITF, NEFH, NOTCH4, PRKCQ, PTPRT, SETD2, STAG2, TSC2, TSHR
Column: 41698_2025_802_MOESM1_ESM.pdf-342-IRS1

Genes (8): ALK, BRD4, CHEK2, IKBKB, KMT2A, NOTCH4, PRKCQ, SETD2
Column: 41698_2025_802_MOESM1_ESM.pdf-342-CHEK2

Genes (23): ADAMTS18, ADAMTSL1, ALK, ARID1A, BRCA2, BRD4, CHEK2, CYP2B6, GNAS, IKBKB, IL7R, IRS1, KMT2A, KMT2D, MITF, NEFH, NOTCH4, PTPRT, RAD51D, STAG2, TSC2, TSHR, ZNF217
Column: 41698_2025_802_MOESM1_ESM.pdf-343-BRCA2

Genes (9): AKT1, EPHB1, IKBKB, MSH2, NF2, PIK3R2, RAD51D, ROS1, ZNF217
Column: 41698_2025_802_MOESM1_ESM.pdf-343-IKBKB

Genes (27): ADAMTS18, ADAMTSL1, ALK, ARID1A, BRCA2, BRD4, CYP2B6, DPYD, EPCAM, EPHB1, FANCD2, GNAS, IKBKB, IL7R, IRS1, KMT2A, KMT2D, MITF, MSH2, NEFH, PIK3R2, PRKCQ, PTPRT, ROS1, SETD2, TSHR, ZNF217
Column: 41698_2025_802_MOESM1_ESM.pdf-344-ADAMTS18

Genes (7): BCL9, EPCAM, NOTCH3, PDGFRB, PTPRD, ROS1, RPTOR
Column: 41698_2025_802_MOESM1_ESM.pdf-344-ROS1

Genes (11): ADAMTS18, ALK, BRCA2, BRD4, EPHB1, FANCA, GNAS, IRS1, KMT2D, MUC16, PTPRD
Column: 41698_2025_802_MOESM1_ESM.pdf-345-KMT2D

Genes (15): ADAMTS9, BCL6, BRCA1, CDKN1A, CSF1R, ERCC5, HGF, IGF1R, JAK2, MLH1, MUC6, PIK3C2B, POLE, RPTOR, TET2
Column: 41698_2025_802_MOESM1_ESM.pdf-345-RPTOR

Genes (18): ADAMTS18, ADAMTSL1, AMER1, BRCA2, CCNB3, CYP2B6, DPYD, IL7R, IRS1, KMT2D, NEFH, PDCD1LG2, PRKDC, SMO, SOCS1, STAG2, TSC2, TSHR
Column: 41698_2025_802_MOESM1_ESM.pdf-346-MTOR

Genes (22): ADAMTS15, ADAMTS18, BRCA2, CCNB3, CDK5, CREBBP, DICER1, DNMT3A, EPHA2, ERCC4, FANCA, FANCL, FBXW7, FLT1, GNAS, KIT, KMT2D, MLH1, MPL, MUC4, POLE, RAD54L
Column: 41698_2025_802_MOESM1_ESM.pdf-346-MLH1

Genes (22): ADAMTS18, AMER1, BRCA2, CCNB3, CREBBP, DICER1, EPHA2, ERCC4, FANCL, FBXW7, FLT1, IRS1, KIT, KMT2D, MPL, MUC4, PDCD1LG2, POLE, PRKDC, RAD54L, SMO, SOCS1
Column: 41698_2025_802_MOESM1_ESM.pdf-347-CREBBP

Genes (11): AKT2, BRD4, CSF1R, FGFR4, GNAS, GRIN2A, KAT6A, KRAS, MTOR, RAD51, TET2
Column: 41698_2025_802_MOESM1_ESM.pdf-347-GNAS

Genes (23): ADAMTS15, ADAMTS18, AKT2, BRCA2, BRD4, CDK5, CSF1R, DNMT3A, FANCA, FGFR4, FLT1, GNAS, GRIN2A, IRS1, KAT6A, KIT, KMT2D, KRAS, MPL, MTOR, POLE, RAD51, RAD54L
Column: 41698_2025_802_MOESM1_ESM.pdf-348-FBXW7

Genes (8): ADAMTS13, ATR, BLM, BRCA1, BRD4, FANCE, JAK2, MET
Column: 41698_2025_802_MOESM1_ESM.pdf-348-BRD4

Genes (36): ADAMTS15, ADAMTS18, AKT2, AMER1, ATR, BLM, BRCA2, BRD4, CCNB3, CDK5, CREBBP, DICER1, EPHA2, ERCC4, FANCA, FANCE, FANCL, FBXW7, FGFR4, FLT1, GNAS, GRIN2A, IRS1, KAT6A, KIT, KMT2D, KRAS, MET, MPL, PDCD1LG2, PRKDC, RAD51, RAD54L, SMO, SOCS1, TET2
Column: 41698_2025_802_MOESM1_ESM.pdf-349-KMT2D

Genes (5): ADAMTS13, ALK, DTX1, EP300, KEAP1
Column: 41698_2025_802_MOESM1_ESM.pdf-349-ADAMTS13

Genes (22): ADAMTS15, ADAMTS18, ALK, AMER1, BRCA2, BRD4, CREBBP, DICER1, EPHA2, ERCC4, FANCL, FBXW7, FLT1, GNAS, IRS1, KIT, KMT2D, MPL, PDCD1LG2, RAD54L, SMO, SOCS1
Column: 41698_2025_802_MOESM1_ESM.pdf-350-ADAMTS18

Genes (9): ABL1, ARID2, CARD11, CIC, EPHB1, H1-2, KDR, MUC6, PIK3CA
Column: 41698_2025_802_MOESM1_ESM.pdf-350-PIK3CA

Genes (31): ABL1, ADAMTS13, ADAMTS18, AKT2, ALK, ARID2, ATR, BLM, BRCA2, BRD4, CARD11, CIC, DNMT3A, DTX1, EP300, FANCE, FGFR4, GNAS, GRIN2A, H1-2, IRS1, KAT6A, KDR, KEAP1, KMT2D, KRAS, MET, MTOR, PIK3CA, RAD51, TET2
Column: 41698_2025_802_MOESM1_ESM.pdf-351-CDK5

Genes (5): CCND3, EPHB1, MED12, NTRK2, TENT5C
Column: 41698_2025_802_MOESM1_ESM.pdf-351-EPHB1

Genes (7): ADAMTS18, ALK, BRCA2, BRD4, EPHB1, IRS1, KMT2D
Column: 41698_2025_802_MOESM1_ESM.pdf-352-ALK

Genes (8): CCND3, CDC73, FGF3, FOXL2, NBN, PRKAR1A, RB1, SOX2
Column: 41698_2025_802_MOESM1_ESM.pdf-352-CCND3

Genes (50): ABL1, ADAMTS13, ADAMTS15, AKT2, ARID2, ATR, BLM, BRCA1, CARD11, CCNB3, CCND3, CDK5, CIC, CREBBP, CSF1R, DICER1, DTX1, EP300, EPHA2, ERCC4, FANCA, FANCE, FANCL, FBXW7, FGF3, FGFR4, FLT1, GRIN2A, H1-2, JAK2, KAT6A, KDR, KEAP1, KIT, MED12, MET, MPL, MTOR, MUC4, MUC6, NTRK2, PDCD1LG2, POLE, PRKDC, RAD51, RAD54L, SMO, SOCS1, TENT5C, TET2
Column: 41698_2025_802_MOESM1_ESM.pdf-353-AMER1

Genes (9): ALK, BRCA2, BRD4, EPHB1, GNAS, IRS1, KMT2D, RB1, SOX2
Column: 41698_2025_802_MOESM1_ESM.pdf-354-PRKAR1A

Genes (8): ABL2, ADAMTS6, MYC, PTPRD, RECQL4, SRC, TSC1, XIAP
Column: 41698_2025_802_MOESM1_ESM.pdf-354-PTPRD

Genes (9): ADAMTS18, ALK, BRCA2, BRD4, EPHB1, GNAS, IRS1, KMT2D, PTPRD
Column: 41698_2025_802_MOESM1_ESM.pdf-355-EPHB1; 41698_2025_802_MOESM1_ESM.pdf-356-ALK; 41698_2025_802_MOESM1_ESM.pdf-358-ALK; 41698_2025_802_MOESM1_ESM.pdf-359-ADAMTS18; 41698_2025_802_MOESM1_ESM.pdf-360-BRCA2; and 1 more

Genes (8): ATRX, BIRC3, CD79B, CDK4, FLT3, IGF1R, PRKCG, RAD52
Column: 41698_2025_802_MOESM1_ESM.pdf-355-XIAP

Genes (7): CDK4, CHEK1, ERBB3, MSH6, MYCL, NTRK3, UBR5
Column: 41698_2025_802_MOESM1_ESM.pdf-356-CDK4

Genes (8): ADAMTS18, ALK, BRCA2, BRD4, GNAS, IRS1, KMT2D, PTPRD
Column: 41698_2025_802_MOESM1_ESM.pdf-357-ALK

Genes (8): BRIP1, CHEK1, EGFR, FGF6, HRAS, IGF1, PMS1, POLD1
Column: 41698_2025_802_MOESM1_ESM.pdf-357-CHEK1

Genes (8): ADGRA2, CRKL, JAK3, POLD1, PRKN, SMARCA4, TET1, TNFRSF14
Column: 41698_2025_802_MOESM1_ESM.pdf-358-POLD1

Genes (8): CALR, CD19, IRS2, SMARCA4, SPEN, SUFU, TAF1, TEK
Column: 41698_2025_802_MOESM1_ESM.pdf-359-SMARCA4

Genes (7): APC, CDH1, FOXP1, NFKB1, NOTCH2, PIK3C2G, TEK
Column: 41698_2025_802_MOESM1_ESM.pdf-360-TEK

Genes (8): ADAMTS18, ALK, BRCA2, BRD4, EPHB1, GNAS, KMT2D, PTPRD
Column: 41698_2025_802_MOESM1_ESM.pdf-361-KMT2D

Genes (7): CDH1, CTNNA1, ERBB2, FGFR2, LIG3, NTRK1, PIK3CG
Column: 41698_2025_802_MOESM1_ESM.pdf-361-CDH1

Genes (7): CDK8, NSD1, PIK3CG, PIK3R3, PRDM1, SDHA, STK11
Column: 41698_2025_802_MOESM1_ESM.pdf-362-PIK3CG

Genes (8): ADAMTS18, ALK, BRCA2, BRD4, EPHB1, GNAS, IRS1, PTPRD
Column: 41698_2025_802_MOESM1_ESM.pdf-363-IRS1

Paper: PMC11733018 (part 4 of 4)
